Gene lists read by software from the paper's tables and supplementary files (Rummagene). Names were converted to human gene symbols, whatever the organism studied; row order is not kept.

Genes (12): DELE1, EIF2AK1, EIF2AK2, EIF2AK3, EIF2AK4, HSPD1, LONP1, MRPL17, MRPL22, OMA1, OPA1, PMPCB
Column: nihms-1556365.nxml--Target_gene
Caption: fold changes were calculated using the ΔΔCt method. qPCR primers used are listed in **Extended Data Table 3**  qPCR primer sequencesHO-1ReverseHRIPKRPERKGCN2DELE1IMMP2Lβ-actin

Genes (7): DELE1, EIF2AK1, EIF2AK2, EIF2AK3, EIF2AK4, HMOX1, IMMP2L
Column: nihms-1556365.nxml--Genes
Caption: fold changes were calculated using the ΔΔCt method. qPCR primers used are listed in **Extended Data Table 3**  qPCR primer sequencesHO-1ReverseHRIPKRPERKGCN2DELE1IMMP2Lβ-actin

Paper: PMC7147832
